Source: Rummagene, which extracts columns of genes from supplementary tables. Genes are given as human symbols even where the study used another organism, and not in the table's order.

Genes (10): WEE1, KEL, ATXN7, PIGU, XPC, SETD2, MEAK7, MAP4K3, VHL, FH
Column: 12885_2024_Article_12785.nxml-Table_2-Unnamed_0

Genes (1106): RUNX1, PIGS, CDKN1A, FOXK2, DDB2, CACNA1D, CENPA, CASP8, RYR2, AXIN1, KIF5B, RBFOX1, TRAF5, TOM1, TM9SF4, GSTP1, FN1, STAT5B, CDK2, AKT3, NUAK1, PSTK, WEE1, TPR, NSD3, ERCC6, ARID1A, ANKRD26, CD79A, EZR, RNF43, RARA, HOXB13, NFE2L2, STK40, RECQL, CD79B, GLRX3, VPS35, CLEC3A, USP9X, ABL2, BACH2, NDUFAF6, NUP214, H3C13, CIC, RAD51D, RIPK1, H3C6, LARGE1, KPNA2, FOXF1, MYH11, TCF4, ETS1, FGFR1, USP6, NTRK1, IRF2, DOCK8, GABRA6, POLH, DNMT3B, RHOA, CCNB3, NTHL1, EXT2, ENOSF1, FUBP1, PMS2, SBDS, UNC13C, FAF1, PRKD1, ABCC6, BASP1, MERTK, NOTCH1, ESCO2, SS18, ABCB1, FANCG, TRRAP, NUDT15, PAK1, TSC2, SPRTN, EPHB4, FBXO11, MAFB, FANCD2, H3C2, NTRK2, NTRK3, PRDM2, FHIT, H3-5, TGFBR3, DAPK2, IL10, MED13L, RAD54L, MTRR, MEN1, COL1A1, PIK3CD, MALT1, CHEK1, SLIT2, SMARCD1, RELN, MYOD1, AURKA, KDM5A, EIF4E, PIP5K1B, BCL11B, SEZ6L, PPP2R1A, CRTC1, HLA-DQB1, U2AF1, PRKCSH, CCND1, XPC, PRDM1, PDIA3, TNFAIP3, INPPL1, MDM4, TP53, PCDH9, GNAS, SDHA, CBFB, RGPD8, JAK2, BCR, NF1, LYN, SESN1, PIK3R3, SMAD3, PARP3, ERBB2, IKBKG, APC, MSH6, SMG1, CLIP1, MDM2, PYGB, PSMB8, EPSTI1, SPRED1, XPO1, STAT5A, TAF4, KAT6B, HLA-DRA, ELF3, CARM1, UFC1, C8orf34, ERF, CLDN18, FGF4, FGFR4, FGFR3, IL7R, CD22, EZH2, INHA, HLA-DRB1, LOC102724594, PDS5A, MC1R, GATA1, BCL2L2, MUC19, DDR1, MED24, FANCL, KLHL6, PTPN6, NLRP6, MCL1, MEIS3, IFNAR2, TRAF7, ING1, NKX2-1, XRCC1, MST1, CD276, ARID4A, ACTB, MAPKAP1, PTEN, TCHH, ABCC2, RIC1, NDUFA13, IRS2, PHF6, CENPN, MARK3, ERCC5, NUP188, NCOA3, RAD51C, MAST4, E2F8, SPEN, MAP2K2, TPMT, TAF1B, RHEB, NDE1, MACF1, CTLA4, ARID5B, LMO1, HDAC1, FGF14, BCL2, RABL3, MLLT3, CUL3, CLNK, IGF2R, PCM1, PPHLN1, EPHA2, CXCR2, HGF, CNOT3, SDHD, ST3GAL4, CDK4, CYP2D6, NPRL2, ADGRA2, GALNT12, TIPARP, TRIM22, NUF2, DYNC2H1, XRCC2, MAP2K1, ULK2, LEPR, MYBL1, FANCF, STAT2, ACTA2, CYP17A1, CDC73, IFNGR2, GPS2, PON2, FOXA1, KDM6A, ELAC2, RPS6KA5, TNRC6B, CARD11, RBBP8, H1-2, CRNKL1, CD52, NPM1, SIN3A, MSI1, RRM1, H3C4, FADD, PRDM14, ATRX, PSMB9, HSD17B7, GRM3, HLA-DPA1, NF2, SEMA3A, INPP4A, H3C10, CYLD, FCGR3A, GGH, MTAP, RELA, MAGI2, SOX9, PPP6C, DDX41, TOP2A, GOLM2, GATA3, H3-3A, MGA, HLA-A, PIK3AP1, WHR1, FANCE, RFC5, ITCH, SETD2, FOXK1, GATA2, ZNF12, RAD51B, BRAT1, SDC4, KAT6A, TSHR, TFG, JAGN1, RXRA, CLTC, TPD52, FBXO38, UPF1, TERT, PPARG, BRIP1, CTNNB1, DNMT1, PLAG1, LARP4B, HOXC13, HLA-DOA, HLA-C, PBX3, PIK3C2G, TP63, EFTUD2, RAD21, HLA-DPB1, PTPRT, TGFBR1, FOXO1, NFKB2, ANXA7, AGO2, HRAS, RRAGC, RAC1, SETD1B, NOTCH3, CEP55, CALR, HLA-DRB5, SDK1, WAS, SETD5, FLT3, FGF6, NKX3-1, PDSS2, CBR3, RAB35, HLA-B, CYP19A1, PDK1, RNF6, RYBP, SGK1, FRS2, GRIK1, NEFH, HNRNPA2B1, PRKDC, ZNF750, FOXP1, BIRC3, SHQ1, LIFR, USP8, SH3YL1, PTPN11, PDCD1LG2, CYSLTR2, LIPT2, FGF19, PIGK, NIPBL, BIRC6, EIF4A2, CCN6, LRIG2, HLA-DQA2, NOVA1, PIWIL1, PHF1, CYP2B6, MYB, NCOR2, SMARCB1, EPHA3, KLF4, ARID1B, WDR35, FGF3, BRD4, RRAS2, PIK3CG, KMT2A, NSD2, MBL2, BCORL1, CDKN1C, GPAA1, AXL, SPINK1, H3C3, SRSF2, PTPN1, ARFRP1, PIK3R1, MUTYH, TAPBP, TUBB3, ZBTB2, GAMT, GID4, ASXL1, SLC22A16, CDKN2B, WT1, RBM11, PLCG2, XIAP, RANBP2, RINT1, PIK3CA, DNAJB1, STAG1, MAP3K13, JAZF1, KMT2D, PGR, GRIN2A, LOX, SMARCA2, BAP1, NDST3, GNG12, DAXX, TFE3, CXCR4, SEPTIN9, GPRC6A, PHOX2B, IRF9, SLX4, IFNGR1, FZD3, MTOR, MAP2K4, BCL10, ERCC1, H3C1, RNF31, ICOSLG, YWHAE, SMARCA1, WNK2, RRAS, TAP2, ASXL2, FANCI, ZEB1, HNRNPK, SEMA3C, SOCS1, DNAJC13, MYH9, RECQL4, UMPS, PDCD1, LRP5, PDPK1, DPYD, TMEM127, SMARCE1, DNMT3A, ABRAXAS1, IRS4, TET1, ABCA4, DROSHA, JUN, LRP6, KMT2C, MSMB, PGM5, TBL1XR1, USP25, FYN, DSCAM, ACTG1, KCNJ5, TP53BP1, MLH1, ESR1, KRAS, DDX3X, CCND2, ZNF703, CDA, PRRX1, RAD51, EPHB1, EPHA5, PRNP, ETV4, SESN2, FZD10, PAK2, RPF2, WNK4, GATA4, FH, CTCF, SGCD, PMS1, GJB6, USP7, MEF2B, FLT1, IKBKE, STYX, BARD1, STXBP6, SPOCK1, CDKN1B, CCND3, FBXW7, YAP1, ARAF, TACR3, SDHC, DDX4, RAD50, SDHAF2, ATP13A4, CXXC4, RPS6KB1, TBX3, MITF, PPM1D, ABCB11, E2F1, IDH2, EGFR, NCOR1, CDC7, IL32, PRKCB, CRYL1, INSR, STAT3, DKK2, BCL2L11, JAK3, FGF18, NCOA2, GREM1, MYC, RNPEP, PBRM1, CDX2, STT3A, CDK6, HOXD13, E2F4, TPM3, CHD8, HNF4G, EGFL7, CDC42BPA, BRAF, CREBBP, AURKB, MYCN, EPHB2, AR, CRKL, MYCL, FANCA, CDC42, PNRC1, INHBA, RPL22, HNF1A, EED, CAD, RAD52, ATM, TNFRSF14, FAS, ACVR1B, SMO, LHX2, TFEB, PIK3C3, PREX2, DIS3, EML4, IGF1, IRF1, UGT1A10, DMRT2, MECOM, SYNE1, IDH1, FGF9, SUFU, FGF5, MAP2K7, GSTM1, SALL4, TYRO3, MLH3, PAX8, SF3B1, RTEL1, HSP90AA1, VTCN1, PAK3, MYO5A, LZTR1, POT1, POLR2F, ROS1, RUNX3, FLI1, IGF1R, PTPRO, SUZ12, SYK, RICTOR, P3H3, TNFRSF11B, ACVR2A, IKZF1, IRF4, TET2, IL15RA, TMEM94, H3-4, IGF2, RB1, RHBDF2, EPCAM, CERKL, PRSS1, SAMHD1, NUTM1, STAT6, TAC4, SERPINB4, KMT5A, ANKRD11, ATR, BRD7, MET, NOTCH2, H2BC5, NUP93, ACVR1, CARS1, FCGR2A, ETV5, FUS, NONO, SNCAIP, ABCC4, FOXN2, AKT2, WNK1, PRKAR1A, ERBB4, ZDHHC8, SRC, RAF1, PLK2, TRIM5, KCNA4, HLA-DRB4, CDK7, MED12, PARP2, BCL11A, TRIP13, RUNX1T1, TRAF3, ERCC4, KLC1, PIK3CB, AXIN2, STAT1, SMC3, PAX7, TNFRSF1A, POLD1, GNA13, ERBB3, CMTM7, H3C8, KLF5, CSF3R, PDE11A, PALB2, H3C14, FHOD3, NHEJ1, POLE, FGF10, HTRA2, FGF23, CNTN6, CD74, CCNE1, TWIST2, PTN, CHD2, NAT2, PPP2R2A, TYMS, SLC25A32, RAC2, EPHA7, SEMA3E, GRHL1, TFRC, TAB3, H3C11, MTHFR, ALOX5AP, TBK1, LCOR, IRS1, EPHX1, DDX6, GAB1, ERBIN, SLC7A8, NFASC, BRPF1, CYP4B1, FZR1, CELF2, RAD51AP2, CUX1, CTR9, GALR1, TET3, SPTA1, CDH11, UGT1A9, MPL, MYD88, BCOR, ADORA2A, FGF12, PDGFRA, CHD4, ZNF217, SMURF1, EXT1, LATS1, COP1, KDM5C, PDGFRB, TST, BTG1, ZNF148, FAP, TCF3, RPS6KA4, B2M, ATXN7, BTG2, POLQ, CCNQ, DDR2, SETD1A, GSTT1, XPA, BUB1B, INPP4B, CRLF2, PARP1, GLI1, FANCC, MOGS, ASPHD2, MKNK1, GTF2I, CDH1, HAS3, FGF8, KEAP1, ATP6AP1, SOX2, ABL1, STAG2, STK11, NQO1, STIL, FAT1, TGIF1, STAT4, E2F6, AFF3, MTR, E2F3, PALLD, COTL1, FAM135B, DAZAP1, BRD3, PTPN14, ERCC3, KMT2B, ROR1, SIX1, PLEKHA6, MSI2, ZBTB16, VHL, HLA-DMB, GUCY2C, POLB, NFKBIA, GALNT18, SDHB, TOP1, CSDE1, PDGFB, CDK8, MAPK3, E2F7, MKI67, LTK, NLGN3, BBC3, ADAR, PTP4A1, PAK5, TEK, H3C7, RIT1, BOLA3, SMYD3, NEGR1, KEL, WDR72, GNA11, H3C12, NCOA1, ATF1, SMAD2, CD70, PBX1, KIT, REL, RPS6KB2, NAPRT, RAD54B, MAF, WIPI2, LATS2, NSD1, AMER1, GSTA1, PTPRS, DOCK3, MAD2L2, LRP1B, ADAMTS2, PIM1, CNTNAP5, NCSTN, HIF1A, JAK1, MEAK7, E2F2, XRCC3, SYAP1, PIK3C2B, PML, NRG1, ZRSR2, TAB2, PAX3, FANCB, MST1R, TENT5C, SOS1, PRSS8, RSPO3, ATRIP, MSH2, VEGFA, PRKN, MAP3K1, ABCG1, SH2D1A, BRCA2, CMTM8, BUB1, TGFBR2, OSTN, HSD3B1, NLRP12, HLA-DMA, DICER1, NOTCH4, CUL4A, MDC1, MAPK1, CYP1B1, DUSP4, FLCN, KDR, SVIL, TRAF2, ACAD9, ARID2, RSPO2, IFNG, FOSB, MAP4K3, MAP3K21, CDKN2A, TRIP11, GSTA5, SOX10, RNASEL, EPAS1, P2RY8, MIDEAS, RBFOX3, VPS13A, SHOC2, UBAC2, REV1, KDM3B, GSK3B, CDK12, E2F5, EWSR1, MAP3K7, SOD2, PLD5, HSPA12A, MLLT10, NR4A3, TAP1, PMAIP1, GEN1, ALK, YES1, GATA6, FBH1, HLA-DQB2, HERC2, PARP4, ATG5, GNAQ, AKT1, IGFBPL1, SPOP, SH2B3, CDKN2C, ZNF521, ZFHX3, PIK3R2, THADA, ETV6, PIGU, BRCA1, BMPR1A, ERCC8, DRD1, BTK, MED23, HDAC6, CYLC2, PTCH1, HLA-DRB3, SMARCA4, GAS7, RPTOR, HLA-DQA1, SRGAP1, SETBP1, NEK6, RBCK1, EIF1AX, PTCH2, PLAUR, HSPG2, CHEK2, PAX5, TIMM17A, INO80, NT5C2, RASA1, COL6A3, UBR5, CEBPA, NBN, CD274, MSH3, HMGA2, FLT4, OTULIN, ELOC, CYP2C9, DCUN1D1, TCF7L2, FAM162B, PPP4R2, TSC1, PPP2R3C, ALOX12B, C1QTNF3, PRKCI, TMPRSS2, WRN, SLC34A2, CTNNA1, SERPINB3, PTPRD, PIGT, CACNA1E, PRKCA, FAT4, SOX17, CBL, DHFR, RET, CSF1R, H3-3B, MAP3K14, BCL2L1, HEY1, COL5A1, ETV1, FOXL2, FITM2, FGFR2, ERCC2, CLDN17, PRKACA, MRE11, ERRFI1, GLI2, DOT1L, ZZEF1, UGT1A1, RBM10, TLL1, HSD17B3, SLC45A3, HDAC4, TRDMT1, POLG, ZBTB20, FANCM, PIGQ, SMAD4, NRIP1, BLM, PLXNC1, RBFOX2, EMSY, BMPR2, RNF213, BCL6, TAF1, BABAM1, SESN3, HLA-DOB, EZH1, MAX, EP300, SMC1A, CDC5L, KNSTRN, WWTR1, NAB2, ERG, ID3, SEC24A, NRAS, GPC3, QKI, SPP2, CAMTA1, PLCB4
Column: 12885_2024_12785_MOESM1_ESM.xlsx-Sheet1-Table_S1_The_1123_genes_of_targeted_gene_sequencing

Genes (336): BARD1, GABRA6, MPL, ACAD9, PIK3R1, IRS2, IDH2, CDC42, ERCC2, CD274, FANCF, SIX1, RAD52, SBDS, XRCC2, KMT2A, MUTYH, SMAD4, KDM3B, AXIN2, RAD50, KMT5A, TAF1, HOXD13, ARID1A, ERCC3, POLB, MDM2, STAT1, CLIP1, MRE11, ELOC, PALLD, HNF1A, PBRM1, TGFBR2, ERCC4, PMS2, MLH1, MTAP, ABL1, RB1, CREBBP, NOTCH2, AURKA, FBXO11, ERRFI1, CTNNB1, CEP55, SPTA1, RAD54B, GID4, FANCL, TRIP11, CHD8, MSH3, E2F4, SYK, CYP2B6, COL1A1, MTHFR, RAD51D, EPHA3, AXIN1, ALK, PALB2, MYH9, FLT1, CUL3, KDR, FOXL2, ERCC5, RECQL, CCND1, CYP1B1, KMT2C, SETD2, APC, KDM5C, ZNF148, PDGFB, SETBP1, RTEL1, HGF, EPHA2, FOXA1, AR, FGFR1, ZEB1, KEAP1, AKT3, AURKB, NTHL1, BAP1, ETV4, EXT1, RSPO2, MAP3K1, RET, AKT1, PTCH2, MGA, EZR, MYBL1, BRCA2, ARID5B, B2M, PDGFRA, BUB1, SPRED1, TBX3, ERCC1, MYB, EFTUD2, ERCC6, CSF3R, CDK12, RANBP2, E2F6, SH2B3, GREM1, PHOX2B, PDGFRB, MYCN, NONO, CYP2D6, WT1, TERT, KMT2B, NDUFA13, KIT, IDH1, KDM6A, SERPINB4, EPAS1, CDK8, E2F3, FANCD2, LRP1B, DDR2, BRPF1, ETV6, FLT3, CDA, TMPRSS2, GATA1, BRAF, NT5C2, DDX41, EML4, PRKN, ATRX, MC1R, TSC1, ABCC2, CHD2, INHBA, FANCM, ARID2, MSH6, BUB1B, NHEJ1, BBC3, NF2, ADGRA2, ESR1, HTRA2, FGFR3, NTRK3, RNF43, XPC, CDK4, BCL10, SMARCB1, NSD2, TNFAIP3, LRP5, FANCA, TCF3, FAT1, JAK3, PTCH1, CDKN2B, EXT2, NF1, RPS6KA4, STAG2, FANCG, FGFR4, PTPRT, KNSTRN, TSHR, PLCB4, SDHC, NOTCH1, POLD1, CD74, CBFB, ATR, BRIP1, ERBB2, CNOT3, WNK4, ZFHX3, ROS1, MTR, ASXL1, MYH11, TP63, UGT1A1, NUTM1, SOX17, ABCB1, BCR, MAX, CYLD, VEGFA, NRG1, WEE1, E2F7, MERTK, FAF1, NSD1, SLX4, CSF1R, IGF1R, NTRK2, E2F8, NOTCH3, INPPL1, FANCI, POLE, TET2, CDKN2A, FLCN, TP53, ERBB4, NBN, ATM, FOXP1, DICER1, EPCAM, FH, TSC2, SOS1, E2F5, RIPK1, PDE11A, BRD4, NIPBL, TUBB3, STAG1, ABL2, KAT6A, TCF7L2, SMARCE1, MOGS, CYSLTR2, MSI2, GRIN2A, IFNGR1, MLH3, SLIT2, SMARCA4, LRP6, DYNC2H1, FRS2, PAX3, ERBB3, MTOR, WRN, CHEK2, BRCA1, MSH2, DNMT1, HLA-B, ABCC6, ALOX12B, PARP2, KDM5A, TEK, PAK3, CDK6, GPC3, FGF10, FAT4, EWSR1, PTEN, RECQL4, CTLA4, FBXW7, BRAT1, RASA1, ARID4A, PRKD1, MED12, BCOR, SMAD2, CXCR4, NFE2L2, PIK3C2B, ANKRD11, SMARCA2, MAP2K1, MET, GEN1, RBM10, CLDN18, HLA-A, HSPG2, PTPRS, PTPRD, KMT2D, ARID1B, RNF213, E2F1, RBBP8, RICTOR, ABCB11, MYC, BLM, SMC1A, RAD51C, LATS2, ABRAXAS1, FOXF1, NFKB2, NTRK1, VHL, PIK3CA, STK40, CBL, CUX1, CCN6, WNK2, SNCAIP
Column: 12885_2024_12785_MOESM2_ESM.xlsx-Nanjing_cohort-Table_S2_Comparison_of_gene_mutation_rates_between_YA_and_OA

Genes (922): FAS, RAD51, NCOA1, ANKRD26, SLC22A16, ACVR2A, NRIP1, DOCK3, KDM5A, COL5A1, MBL2, PRKD1, LATS1, CBR3, PRDM1, ASXL2, RNF6, KLHL6, SERPINB4, RGPD8, SIX1, TP63, IRS1, TCF7L2, FAM162B, SESN1, IL7R, MSI2, E2F8, FGF3, HSPA12A, SEZ6L, RRM1, PRKCA, ATM, CDKN2B, LRIG2, ETV5, TPMT, MDM4, RICTOR, ABCC4, HMGA2, MAST4, STAT1, EPHA7, BCL2, AXL, FUS, PAK1, RAD51B, FBXO38, CENPA, CTLA4, MGA, RARA, EIF1AX, ERBB3, UPF1, RAF1, RANBP2, PIK3C2G, GPRC6A, POLQ, PARP3, NCSTN, MAP3K7, SMAD2, GPAA1, NIPBL, BCL2L11, MED24, WNK2, FANCF, GSTA5, BCOR, HNRNPK, GRIN2A, PARP1, BCL11A, PIGK, KNSTRN, LZTR1, CIC, BLM, SRC, ELAC2, KLC1, CHEK1, CYP19A1, FGF14, FGF10, PBX1, EXT2, PRDM2, H3C8, LOX, MLLT10, PLCG2, MAX, FGF12, POLB, BCL10, FANCE, MECOM, FHOD3, BCL2L2, CD79B, CNTN6, WNK4, NR4A3, SOX9, CERKL, SETD1B, IDH2, KRAS, PAX3, STAT5B, PON2, MALT1, XPC, ACAD9, RELA, CYP1B1, ANXA7, RHOA, TET2, MUTYH, YAP1, ROS1, SAMHD1, RNF213, SGCD, ALK, FITM2, CDH11, BMPR2, ZBTB16, SMARCE1, H3C3, INHBA, TENT5C, CLIP1, STAG2, WIPI2, DSCAM, ATP13A4, RPTOR, TGFBR2, FOXK1, SYNE1, KDM3B, ERCC3, LIFR, ZNF521, PRKACA, SEMA3E, UBAC2, EIF4A2, FGF5, LTK, NEFH, ATP6AP1, ADAMTS2, ETV1, OTULIN, SGK1, NUTM1, DUSP4, NFE2L2, CARD11, TAP2, CASP8, PIK3R2, TOP2A, BRD7, PIK3CA, WNK1, CSF1R, E2F2, ATRX, BMPR1A, CYP17A1, CCND3, STAG1, GAB1, CRNKL1, FZR1, PPP2R2A, TAP1, MDC1, GNG12, JAK2, MET, FOXO1, PML, PTPRT, CHD8, PSMB8, STYX, CD74, EPHB4, ETV4, MED23, PIK3C2B, DYNC2H1, SPEN, SALL4, WEE1, RBFOX1, CYLD, RB1, PDK1, PDGFRA, ATG5, PAK2, RAC1, NRG1, NFKBIA, POLG, CYP2D6, CDK8, KLF5, HOXC13, EGFR, GEN1, H3-3B, LRP6, STAT5A, JAK1, FYN, GLI2, STIL, MTR, KDM6A, POLH, P3H3, PALB2, BRAT1, TAC4, CLDN18, H3C12, FGF9, HDAC4, FZD3, BRD3, TBL1XR1, BTG2, RTEL1, FAT1, STAT2, CDKN1B, CAD, GRM3, C8orf34, TFRC, PARP4, TRIP11, SS18, TERT, SPRED1, CD276, FLCN, TCHH, AMER1, BRCA2, LCOR, ATR, PAX5, PPP6C, RNF31, NOTCH2, ROR1, QKI, TSHR, WRN, NFKB2, INPP4A, MKNK1, PDGFB, MITF, PAX7, PLXNC1, TGFBR1, TMEM127, NF1, TAB2, CXXC4, PIK3R3, CSF3R, ITCH, H1-2, CSDE1, H3C1, SMC3, CHD4, FANCL, SERPINB3, DNMT3A, FH, SHQ1, GOLM2, IGF2R, CRKL, HSP90AA1, FOSB, ERCC6, CDK6, GTF2I, RBCK1, BRAF, SLC45A3, NRAS, RSPO2, PTEN, BCR, KAT6A, TBK1, ZBTB2, ABCG1, ADORA2A, TRRAP, PNRC1, SDC4, RELN, LEPR, MYC, MC1R, EIF4E, FLT4, MSI1, DAZAP1, FOXA1, TPR, CCND2, MTHFR, IKZF1, EZH2, FRS2, NCOR1, MCL1, HNF1A, KMT2A, AKT3, DPYD, PDS5A, PTCH2, RAD51AP2, PIGT, ERCC2, JUN, PDE11A, BCL2L1, DCUN1D1, ARID5B, NDUFA13, RFC5, TMPRSS2, AXIN2, ERF, WT1, PALLD, PGM5, SUFU, DOT1L, RHEB, ERG, SUZ12, FBXW7, HIF1A, EED, COL1A1, CAMTA1, PPP4R2, H3-3A, TP53BP1, COL6A3, WAS, PIK3CB, BRCA1, MPL, AGO2, PRKCB, KMT2C, VPS35, TRIP13, RIPK1, PLEKHA6, CDKN2A, PTPRS, IRF4, GATA1, MAP3K13, SOS1, FBXO11, HNF4G, EZH1, SMAD3, RBBP8, SOD2, GLRX3, NCOA2, IRF9, HSPG2, CDC42BPA, NPRL2, MTAP, SH2B3, GATA2, FBH1, RBFOX2, COP1, ATXN7, TLL1, CLNK, ARAF, NEK6, SMARCA4, PIP5K1B, MYCN, MST1R, MYBL1, TYMS, XRCC2, FANCG, E2F4, ASXL1, SDHD, RPS6KB2, POT1, TPD52, PTPRO, FADD, MUC19, NQO1, DDX41, BCL6, SOCS1, ZEB1, WWTR1, SMARCA2, NTRK1, CTR9, CDC73, STK11, EFTUD2, NF2, IRF2, EPHX1, UBR5, CCND1, TAF4, TUBB3, CDKN1A, SMYD3, PLAG1, AXIN1, PLCB4, NCOA3, PRDM14, LARP4B, MYB, CD22, DNMT1, DAXX, TCF3, ARID2, MYCL, DDR1, JAZF1, ZNF750, DMRT2, MKI67, FANCB, FAM135B, NONO, TSC1, PIK3CD, ERCC5, NTHL1, GAS7, SHOC2, E2F3, RPS6KB1, ERCC8, NPM1, YES1, VPS13A, KLF4, FUBP1, GSTA1, MAP4K3, HNRNPA2B1, UGT1A10, E2F7, INPP4B, RASA1, MYH9, ABCC6, FOXF1, RBM10, NSD1, MAP2K7, ZFHX3, NHEJ1, MED13L, CLTC, TNRC6B, CDK12, XPO1, SBDS, NOTCH4, EZR, FGFR3, HGF, PIGS, EPHA5, BACH2, SYAP1, ARID1B, TAB3, NOTCH3, PIWIL1, ACVR1B, FAF1, RNPEP, ZNF148, C1QTNF3, ZBTB20, CUX1, IFNGR1, FOXL2, TST, PIK3R1, BOLA3, FGFR1, MED12, KDR, ACTA2, TCF4, FAT4, SRGAP1, ZDHHC8, EPSTI1, STK40, RRAS2, EPHA3, TRAF5, SEMA3C, ADGRA2, NUAK1, THADA, TRIM22, PSTK, TIMM17A, ULK2, P2RY8, NBN, CD52, KEL, GJB6, SMURF1, TM9SF4, BUB1, NTRK2, NUP214, NOTCH1, CDC7, PBX3, JAK3, TRDMT1, TRIM5, NEGR1, MSH2, CARM1, ERRFI1, ABL2, FLT3, RAC2, ZNF217, PRSS1, FANCM, SMAD4, FLT1, HLA-DOB, GLI1, PIGU, ADAR, POLR2F, BRD4, GSTP1, DDX4, RHBDF2, RABL3, FN1, MYO5A, PCDH9, SMARCA1, GATA3, VHL, SDHA, MSH3, PREX2, PPHLN1, MYD88, CREBBP, ABCB1, CDKN1C, IL32, POLD1, SEC24A, MEN1, IL15RA, MEF2B, MYH11, ERCC4, FGF4, BAP1, SMG1, BASP1, PAK5, DROSHA, IKBKG, SH3YL1, TRAF3, CUL3, ACTG1, TGIF1, MOGS, RBM11, MSH6, HOXB13, CYP2C9, PRSS8, TACR3, ALOX12B, INSR, SLC7A8, EPHB2, MAGI2, MAP2K2, FCGR2A, RAD50, TNFRSF11B, ARID1A, PLK2, RECQL, STAT3, SLIT2, JAGN1, MEAK7, PIGQ, DOCK8, LHX2, B2M, PDIA3, SDK1, YWHAE, SMO, CDK2, USP7, KAT6B, SYK, DDX3X, PDSS2, VTCN1, CDC5L, RUNX3, SPTA1, KEAP1, BIRC6, TNFRSF14, EWSR1, CCNQ, PTPN1, RAD54B, CDH1, PDGFRB, SLC34A2, E2F5, MAP3K14, MAP3K1, MAP2K4, MACF1, USP9X, IGF1, AKT2, GGH, NT5C2, EXT1, SPRTN, PRNP, KIF5B, CELF2, LRP1B, WDR72, ZNF12, MARK3, NCOR2, IKBKE, TIPARP, EP300, SNCAIP, CXCR4, EML4, DIS3, UGT1A9, PIK3AP1, PMS1, CXCR2, RIC1, NFASC, TNFRSF1A, ERBB2, NUP93, BARD1, GID4, RYR2, CYSLTR2, PGR, ST3GAL4, EPAS1, CYP2B6, PPP2R1A, TAF1B, TSC2, HDAC6, ACVR1, BIRC3, ABCB11, TOM1, TP53, SIN3A, NLRP6, SOX10, LRP5, FOXP1, TAF1, XRCC1, H3-5, GATA4, CNOT3, UGT1A1, RUNX1T1, CTCF, ERCC1, CALR, INO80, PAK3, SPOCK1, PPM1D, BTG1, HSD3B1, ENOSF1, SF3B1, ABL1, UNC13C, MAPK1, TAPBP, MST1, IDH1, MAPKAP1, ZZEF1, KIT, CDK4, MIDEAS, IRS2, BCL11B, STAT4, SMARCD1, ELF3, DICER1, PRKAR1A, PHF6, ABCA4, RPL22, NUDT15, RXRA, COTL1, FANCD2, WDR35, MAFB, MERTK, EPHA2, HERC2, NDE1, ZNF703, KMT2D, IGF1R, ING1, CRTC1, MLH3, PRKCI, SEMA3A, BABAM1, ERBB4, RECQL4, AR, TNFAIP3, UMPS, IL10, PLD5, LATS2, IFNG, BRIP1, PTPRD, PMS2, PHF1, MAF, PAX8, H3C7, DAPK2, SETD1A, ESR1, DRD1, FOXK2, GREM1, GRIK1, PTCH1, BCORL1, FGFR4, FGFR2, CARS1, RRAGC, FGF6, PIK3CG, NLRP12, PCM1, DDX6, HAS3, DNMT3B, TET3, HDAC1, KDM5C, CYP4B1, PYGB, EPCAM, CHD2, BRPF1, ETS1, SVIL, FZD10, AFF3, FLI1, CBL, PTPN14, PRKN, EPHB1, ABCC2, SMC1A, NTRK3, GSTM1, INPPL1, POLE, SDHB, MTRR, PPARG, RAD54L, CTNNB1, NUP188, NDST3, TET1, LYN, REV1, DDR2, HEY1, PTPN11, RINT1, SPOP, RNF43, GABRA6, CHEK2, SETD2, TGFBR3, STAT6, FANCA, RAD52, PRKCSH, USP8, FAP, ANKRD11, CUL4A, UFC1, SLX4, PRKDC, GPS2, ARID4A, GRHL1, TEK, BUB1B, SESN3, USP25, SMARCB1, SETBP1, RPF2, IGF2, PPP2R3C, CDKN2C, TBX3, TOP1, SETD5, TRAF7, PBRM1, GALNT18, FANCI, KMT2B, APC, TYRO3, CCNB3, PIK3C3, NUF2, KCNJ5, STT3A, GUCY2C, ARFRP1, SPINK1, EGFL7, PDCD1LG2, MLH1, MTOR, RPS6KA5, ACTB
Column: 12885_2024_12785_MOESM2_ESM.xlsx-TCGA_cohort-Table_S2_Comparison_of_gene_mutation_rates_between_YA_and_OA

Paper: PMC11325735
